Paper: PMC12873142
Gene lists read by software from the paper's tables and supplementary files (Rummagene). Names were converted to human gene symbols, whatever the organism studied; row order is not kept.

Column: 41598_2026_Article_35204.nxml-Table_1-Primer_name
Genes (6): ACOT2, FABP4, LPL, NANOG, POU5F1, UCP1
